Paper: PMC9297641 (part 31 of 92)
Source: Rummagene, which extracts columns of genes from supplementary tables. Genes are given as human symbols even where the study used another organism, and not in the table's order.

Column: 12920_2022_1306_MOESM3_ESM.xlsx-GO_gene_sets_used_in_the_GSEA-Unnamed_76
Caption: Additional file 3. GO and KEGG gene sets used in the GSEA
Genes (1694): BRAF, ABCG5, BAD, SMC3, CHN1, ROBO3, NF1, CCL8, COL1A2, IL7R, TGFA, SLC4A5, PSMB2, NDUFV1, CCNH, RPL9, PRAME, PHKA2, GATA1, DNAI2, ARV1, DHRS3, PLEKHF1, ATP1A3, DACT1, RPS15A, FBP1, GNAI3, MRPL17, WDR81, TRIM26, SLC9A1, RGR, CCR10, F5, UBE3C, MAP2K6, APAF1, TNNI2, DHH, CREBBP, TBX19, PGM1, DEAF1, SULF1, DPF3, ATM, OPN1SW, HSPA8, CDK10, PLXNB1, POLA1, MYD88, TRPC1, SLC27A1, PDGFB, ZBTB1, STT3B, PMPCA, SMARCC1, ADAM17, PLA2G10, ZC3H8, CPT2, FASN, RHOG, TWSG1, NLGN2, CRTC1, CNOT6, DERL3, RAB20, HEXB, TSC2, RPLP0, GNB2, RNASEL, GNL3L, INSIG2, ITSN1, SHOX2, MYOCD, TAF11, PKD1L3, TCOF1, MED12, ABCG8, MUC6, PSMA7, PRELID1, ACSL5, CNOT7, C5, HTR1A, LAMA1, HRH1, OGG1, CST4, AZIN1, LRRC30, HDAC4, MTMR1, RPGR, NAPA, PPP2R3C, MUSK, RUNX2, RNF40, ZNF304, GPSM2, OMG, NME2, EIF2S3, PIGB, MECP2, TRPV4, PORCN, REPS1, GRIN2A, XRCC4, UCN, CHAT, TGFBR1, PAX7, CDC42, PSMB6, DHCR7, CIDEB, SLC7A5, DPPA5, HEBP2, GALC, MAPRE2, SIDT2, ATRNL1, MICB, GP1BB, NDUFB3, ACVR2A, PTK2, TAF1, IFT54, NAIP, NFE2L2, CHM, LRSAM1, PRKAG1, GCSH, NRGN, HSPA1A, IFNG, HBM, ZFPM1, RPL26, TMTC4, MFN2, GPR174, DCTN1, NTF3, TNFRSF13B, PPP1R9B, FBN2, ATXN1, OR5B21, CDH2, GNE, GSK3B, SEMA5A, ANKS6, CFL2, SLC24A1, SERPING1, SNX10, SLC18A2, PSAP, SRP54, RPL13, RIMBP2, GHRL, TGFB1, MKLN1, EPHB1, HSP90AB1, HEY1, CHCHD2, TARDBP, SQSTM1, SPN, MAPT, SLC8A3, EP300, IFIT5, FLNA, GPC3, SOD2, PIK3R5, PSMB3, DHX9, DYNC1H1, MFSD8, AIP, OR7C2, PRKACA, PPP1CA, RAB11B, PGK1, SMARCAL1, CAV3, HOXA5, MVP, GPSM3, PINK1, TSLIG3B, EIF2AK3, CTLA4, DOT1L, THRA, CLCN7, MAF, CEP57, TSC1, SLC35A2, MDM4, PLSCR1, DEFA3, SLC39A14, IFT52, GFM2, SLC35H1, CLEC7A, OTUB2, PIK3R1, GORASP1, NDEL1, TSR1, OR2Z1, APEX1, PPP2R1A, NLGN3, UBE2A, MITF, TUBB3, TF, CDC14B, NKX2-8, BDNF, IL6ST, FANCL, CHST7, KISS1R, DYRK3, BSND, PRDM14, MSN, CCL3L3, COX5A, SLC1A3, DNMT3A, SLC4A1, PRG2, AAK1, FHL1, DAXX, TCF4, SPATA13, TRPV3, ORM1, KIF23, TMOD3, CLN6, RUNX3, AURKA, ANK1, PNPT1, NEK2, PKD1, GLB1, IFT172, KLF4, DLST, IL15, AIFM1, CDK5R1, SYNE2, STAR, CAV1, DUOX1, FANCG, SND1, BRSK2, TNFRSF1B, RAD21, DIAPH1, GSTP1, KIDINS220, CEP290, UVRAG, PML, RAD54B, MYL2, OXCT1, FLII, ACTG1, RPL30, BOLA3, ELAC2, MOCS1, TAB3, EXO1, WNT7A, KIF24, CHD7, KCNAB2, PRKAB1, PIGA, USP49, CTNNB1, SH3GLB1, DNAJC6, NUP188, PTCH2, KIF3C, NID1, LARP1, FCGR3A, SIM1, EIF2B2, DPF2, RBP1, PSEN1, TBC1D20, PIK3C2A, TNF, ENPP7, ZNF580, SFRP2, PHYH, NBN, OGT, PSMD2, ABCA2, CEP164, ERCC2, PSMC3, STIM1, SERPINE1, ELAVL1, RELA, BUB3, STAC3, HLA-DPB1, LIMA1, MYOG, CEP135, CCL2, ACTG2, AMHR2, SHC2, PLOD3, NOTCH1, PSTPIP1, NSUN2, SLC30A8, UQCRC2, SUMO2, EFTUD2, SACS, TBL2, ITCH, RIPK1, FH, GLA, EBP, TRIM29, NME4, PEX10, PHF6, RBPJ, KLHL15, SYT11, PRKAR1B, GLI1, BTG2, CLTC, ODC1, HBB, C2, SEMA6A, ZDHHC21, PDE4D, TPM2, FOXE1, SLC2A4, CFTR, HNMT, CYP4F12, CHST3, ATF1, MMP9, TTLL12, STX16, JUN, FASLG, FXN, DMPK, FTO, STK3, PIK3CA, DAG1, COX8C, CXCL6, CD3E, GDAP2, SLC39A1, BRF1, VAMP1, MYO1C, ITPKB, CD1C, SMAD6, GAS6, TNFSF10, HCRT, HMGCR, B3GAT3, TNKS, NR3C1, TGM1, KCNQ3, AOAH, USP7, SYK, ANPEP, SUMO3, SDHB, BANF1, MLH1, ZC3H14, CNOT12, BAZ1B, TBCD, SPP1, CUL4B, PSMC3IP, EHD3, KLHL7, FOXRED1, BCL6, GATAD2B, PSME4, UBR2, PTPRK, SHMT2, ACHE, PHACTR4, KIF1B, WT1, EDARADD, PIGG, SLC26A2, RPS21, PURA, MRPS7, DSC2, TMPO, SLC16A12, EED, GPC6, COG5, CDKN2A, NUF2, PSMC5, MNDA, PEX13, HDAC8, MEFV, RGS4, CRTAP, ACADS, PSMB5, TWIST1, CHMP4A, CRTAM, MTMR2, SLC13A5, CATSPER2, PTGS2, RAB6A, SRPK2, JMJD4, MYOC, EDN1, SLC23A2, RPIA, FBXL20, PDHB, NGFR, MCTP1, COL18A1, TIMM8A, HMGCS1, POLR1B, ATP6V1B1, JAG1, PARD6G, PTK2B, PGAM1, PF4, NTNG1, B2M, CNIH3, MSH4, ARHGEF2, RAB5A, HOOK3, MADD, SPTBN4, SLC44A1, COL6A2, NQO2, UBE2T, NDUFA13, ELMO2, EXT2, DDOST, LSM4, C6orf89, SH3BP1, NEK8, TMF1, JAK1, TLR2, NUP37, ALS2CL, RPS28, IGLL1, FBXO2, ATP2A2, CCNG2, CRADD, DVL3, DYNC1LI2, LMNB1, SERPINE2, BCL2L1, RP9, ALPK1, SAV1, POLR2L, OTX2, SP100, IL23A, PEX12, TNFRSF4, DOCK6, F2RL1, NDP, RAB3GAP1, TRAF2, METTL3, RTN4, TXN2, PRMT8, ARSG, POR, ITGAX, ETFB, XBP1, PAK3, NFASC, RIPK4, FER, AMFR, HLA-G, PGAP1, S100A8, APC, AP2S1, GOT2, NFIX, BPHL, RET, GSPT1, MYO1F, POU5F1, PSME2, PUS3, SOS2, ABCA1, CD40, CD19, PSMD6, ATP1B1, PXN, HSP90AA1, INPP5F, RAD17, RHAG, NHERF1, CHD2, SLC26A6, RAF1, PPM1D, SIRT7, CD244, SLPI, NR6A1, ARL8B, SESN2, MAPKAPK5, SLC5A2, MRPL49, TNFRSF13C, PIP5K1C, NOX1, DDX59, NTNG2, AMT, MAP2K1, SLC6A11, AQP1, ZDHHC23, HELLS, KLHL3, GLUL, SLC6A8, IL2RA, UBL4A, HUWE1, CC2D1A, RREB1, TRIM8, SERPINA11, RAP1A, CDKL5, TBC1D24, HSPG2, BBS4, SMARCB1, RRM1, CCR2, CD36, TTLL4, UGT2B28, CCDC40, TNFSF18, BMAL1, DNAJB2, PLCG2, ITGB3, SPINK5, CYFIP1, VKORC1, SATB2, AXIN1, JAK2, PHB1, KIF1C, BLM, IFT140, NCF2, PLSCR2, SLC39A12, INPPL1, EVC, LAMA3, TBX21, GUCY2F, PLOD1, PDGFRB, ALS2, GLRA1, MKKS, PRKAB2, RBM8A, MVK, UFM1, TSPY2, ACAD10, VAMP8, MKS1, TMPRSS13, ARID3A, GUSB, FOXJ1, FKBP1B, UQCRB, CCT3, PSMB7, UNC119, USP51, SLC8A1, ISL1, SETBP1, IK, FBXO11, TBCE, PPM1H, VIL1, LIMK1, SLC22A5, PRDM8, DRC4, ITGB1BP1, NEFL, FBLN1, EEF1A2, FABP4, MRPL38, MASP1, KCNK4, SLCO1B1, RIMS2, SLC29A3, DSEL, RRN3, ARX, TTLL7, DNAH1, BIRC2, DYM, DYNC2H1, MYOD1, IL6, IFT80, MBTPS2, FOXH1, SYT7, NGLY1, TIMELESS, TRPS1, THBS1, MSRB2, ATP8B1, RERE, TARBP2, ERCC1, PTAFR, NDUFS2, SOX6, AIRE, RAD23B, POLG, POU3F2, HESX1, KIF5A, SON, UNG, POPDC1, HOXD9, GATA3, NIN, ZFP36L1, TMOD4, SCARB1, BMP2, LRFN4, SLC6A7, KEL, ARF1, IFNA7, WNT2B, SLC25A23, GNMT, TYMS, ABL2, FADS1, KIF4A, DPM1, DOC2B, LDB3, SLC35D1, ALDH3A2, RNF135, DHX30, PTPN22, ERCC8, ANXA1, RNF168, CALB2, KLF5, TCL1A, PNPLA4, CCDC12, STOM, AHR, AHI1, IRAK1, TOE1, TP53BP1, C4A, MLYCD, KIF5C, SLC25A26, CCBE1, CDC23, PSMB9, ATP6V1E2, RNASEH2A, MRPL45, IMPDH2, TPI1, CNTNAP2, NARS2, DSG1, POLR3A, MAT2A, FLT3LG, ANLN, MAP2K2, GCH1, HOMER2, BUB1, ZNF451, COG7, RPS17, ATF5, PICK1, IDUA, SNW1, CYP27A1, COL1A1, UQCRFS1, BMP5, HRAS, MINK1, CDKN2C, UBE2S, NOTCH2, NAP1L2, ETFDH, FGF19, MCFD2, IFIH1, IQSEC2, PI16, GHSR, ALDH1A1, KPNA1, TRIP13, CCND1, DYNC2LI1, GGCX, EPHB4, SET, TGFB3, FCGR1A, BAX, REST, ANTXR1, EIF4A2, P2RX7, GALNT3, USP9X, HMGA2, ABCB4, SHC1, EIF2AK4, FBXO7, ENPP1, GLCE, LMNA, ATP12A, DES, RARA, CPNE5, ACTB, DRD3, ENG, F2R, VPS11, HCK, EIF4G2, CHMP2A, PIGT, GP9, NEDD4, WNK1, HIPK2, GMFB, STAT5B, HOXC13, TNNT2, LSG1, SCARB2, HGD, MAX, SLC39A8, CDC73, BMP7, ERBB4, PPP1R15B, OTUD6B, PLA2G12A, HFE, CECR2, VNN1, ALDH4A1, MRPS22, SGPL1, CYBA, LBR, ODF2L, LZTR1, NSMAF, POMT2, NMT1, UBTF, RHEB, FOXC1, EXOSC9, FUT4, LRRTM2, PTX3, TMEM65, SCN3A, PAFAH1B3, IGF1R, MTO1, FBXL17, NR4A2, SSR4, VASP, WARS2, KPNB1, IRF3, RASGRP1, NLRP3, TRPC6, SORBS2, SLC40A1, MCM6, BMPR1A, IGFBP4, FGF1, CHRNG, HHEX, GATA4, KIAA0753, SUCLA2, TCF7L2, DAZ2, KRT33A, TGFBR2, SLC39A13, CXCL10, RPL12, LEMD3, JUP, TRAF6, ASH1L, SH3PXD2B, MYH11, OFD1, XYLT2, DKC1, P2RX3, BMPR2, SLC25A11, IL12A, DUSP1, NDUFS3, WNT1, PSMD10, IFT122, NVL, DMXL2, DND1, VDR, MGAM, IRAK2, RYR3, NUP214, TTLL3, CAPZA1, LMOD3, FREM2, SERPINH1, HBEGF, SLC25A4, KCNA1, PSMD11, PLCB1, DNAJA4, KRT20, PARP16, NRG1, PRPF39, GABRA2, VCP, SLTM, ZNF335, ARHGEF12, SVIL, FKBP10, CYP2A13, AMIGO1, WDR70, POMT1, TERF1, ICAM1, HLA-DPA1, NOG, CRYZL1, TSPO, SCD5, SKIC2, EVC2, ARAF, ELOVL4, RAB26, MFHAS1, IMMP2L, CRIPT, EIF2B5, PPARG, FOXP1, PKHD1, UCK2, SMARCA4, ARHGEF18, PDE1B, ZDHHC2, ICOSLG, P2RX2, LIG4, SPRR2G, CD81, KISS1, SIL1, HADHA, CD209, SLC12A5, PITPNM1, NAT10, HSPA5, EXOC6, ATP2C1, CPLX1, DTX1, GPC4, PSMD3, TUBG2, MGAT2, USP6, LEP, HTR2A, TMEM39A, PHKG2, CSTA, MTAP, YY1, GRB10, ARRB2, TNIK, YWHAH, CPAMD8, RPS12, KALRN, DEDD2, MRAS, MTMR4, IL21, ANAPC1, IL18, PUM1, UGT8, RAPGEF1, YME1L1, SSBP1, TRIM39, MEGF8, HMOX1, CD83, ORM2, CLOCK, ERF, PRKCD, KIF7, XRCC2, CROT, RPA3, CACNA1E, NFYC, WNT7B, ZBTB7A, SLC2A1, CLASP2, PTPRC, TLR3, PHEX, WIPF1, FRAS1, TFRC, GOSR2, CAT, DVL1, SLC36A1, TBP, MMP14, DOCK7, P2RY1, RSPO2, SPTAN1, PER2, WFDC10B, MAP1B, NUP107, HOXB6, MTMR6, TUBG1, WDFY3, G6PD, KIF22, VCL, PPP1CC, DPH1, KCNQ1, NPPA, NDUFS8, PTEN, TBX3, DGKD, SP6, GABRB3, MYO9A, DBNL, PIGO, CUL3, DNASE1L3, PF4V1, GLI3, UNC50, TCF20, INSR, HTR2C, SRF, NKX3-1, CTDP1, NCKIPSD, TMBIM4, CYP26B1, TRAM1, MPV17, FOS, ST3GAL3, POLR2A, KCNS1, HIF1A, SMAD5, RAC2, PANK2, PLAG1, HLA-DQA2, HSPD1, ISYNA1, ADAMTS10, HSPA1B, ARF4, MARS2, TMEM86B, KATNAL2, SLC9A8, RAD51, LAMP2, CDC25A, CD14, GDAP1, INS, RHBDF2, LCK, PLK4, GMFG, CX3CR1, RAB6B, MBD5, OAZ1, POLE, NFKB2, ABHD1, TRERF1, ITGB2, FAM111A, NHLRC2, DFFA, HOOK1, ZC3H11A, FOXP3, STAG2, KIT, NTHL1, MAGOH, PLEKHO1, SHH, RB1, TNNI3, SDCBP2, PRKDC, TARBP1, TEKT2, PITX2, IL12RB1, CXCR4, ADI1, HOXA7, PAOX, MAG, COPA, ACAD9, DPYSL3, SOCS1, FADD, YWHAE, TBC1D5, AGXT, TERF2, SPAM1, MYO1G, PFN1, ALCAM, GMNN, ITPR3, RHOA, FLCN, ADSL, NT5DC3, GNB1, CD47, CABIN1, ESRRA, EDNRB, IL2RB, VEGFA, PPP1R10, LMBR1, SMCHD1, GSK3A, PARP14, AKT1, UBB, TIPE2, SDHD, POU2AF1, LTBP3, TUG1, XCR1, GABRA4, PPP2R5C, HADHB, KCNH2, ACSL4, NOL11, ASL, SEMA5B, PEX14, RAC3, SLC13A3, ABL1, NDUFC1, KIF13A, ALOX15, CAMK2D, C1QBP, RPL18, AFF4, PIK3CG, DLL1, ACADVL, HDAC10, PRLR, AMIGO3, NEDD4L, PTPN1, CD74, CCNT1, HSD3B7, PRX, CELSR3, HLA-DRB5, HGF, DRC9, PARN, SYAP1, PRKACB, PYCARD, PTRH2, RNF8, ANXA11, PLA2G7, F7, SIX3, DNAJB13, SYNPO2, UGT2B7, DCN, PSMB10, ADNP, PRKCE, CYP11A1, SMPD1, GTSE1, PSMD13, ALOX15B, SRP9, STUB1, KCNE1, NTRK2, VIM, HSD17B3, CDH1, RNF152, PREP, DCP1A, VPS16, WRN, GRIK2, TGDS, PSMD12, RFXANK, ERRFI1, SPIRE2, DUSP5, RPL37, GTPBP1, RCC2, CBFB, CALM3, SCUBE3, SLC22A1, OR4F3, ACSM3, SMARCD1, GLP1R, TSEN54, NAGLU, EPAS1, FZD2, SASH1, IL7, GPR101, MEIS2, PSMA5, ZC3H12A, BIN1, ASMT, IFI16, DIP2B, COASY, BACE1, FAT4, KLRG2, RPS6, EGR2, CMTM6, MCC, GDF3, DNAJC4, CCNT2, SIRT6, BLOC1S3, WNK3, NDUFAF1, MYO5B, MSH6, TRIM28, TIAL1, F13A1, EPOR, CTSG, FKRP, GBGT1, SLC6A4, ADM2, SEH1L, PSEN2, KRT10, ACADM, TFE3, STOML2, NUP88, TAF1B, AGRN, FCN2, IL1RAP, NEUROD2, EGFR, GRIA3, ERCC5, CCL5, ATP13A2, BAP1, LIME1, CD79A, BRD1, SH3TC2, ALDOB, CHD4, RRM2B, OPA1, NUP93, CASC3, GPS1, PTPRN, MLLT3, VPS13B, HLA-DRA, CASP10, PEBP1, DNAH5, RIMS3, HLA-DQA1, EGR1, HLA-DRB1, FBXW7, PABPN1, PRPF31, NME1, CALR, ABCC9, OPN5, PLCE1, PDSS2, EXOSC10, EIF2AK2, ATRX, ZNF629, TXNL4A, FBXO38, SLC25A24, RIOK2, CD96, PPARA, EDAR, COL5A1, HPGD, COL11A2, TMEM63A, PPP1R16A, TMEM67, RAB23, GATAD1, GNPTAB, EMD, SHANK3, VAMP3, UPF2, NEB, LAG3, DCHS1, NOTCH4, DYRK1A, DNMT1, RAD51C, FLNB, ACVR1, CASP3, TPX2, FYN, PCSK9, NXN, STIL, ARSA, YWHAB, ANKRD28, CEACAM6, PICALM, PPP2R2D, GLRX2, SOX8, GPAA1, PIK3CB, ZBP1, PPP3R1, SDHC, GSTM2, TGIF1, FANCD2, FANCE, FBLIM1, LRTM2, SLC6A9, ITGAV, BMP3, MYO1A, SMAD7, MAN2B1, RPS6KA3, GNAS, LIMS2, CASK, SIRT2, SRI, KLF15, ABCA3, ARHGDIG, SH2B1, RHBDF1, SPTBN2, COL13A1, CYP4A11, NTSR1, TNFRSF1A, TMEM119, LEPR, PDHA1, WDR54, RPS14, HNF4A, GIPC1, PRKAG2, OR5L2, RARB, CCL28, ZRANB3, PAK1, EHMT1, CALM2, PDE1A, KLRC1, SLMAP, COX6B1, SP3, CD86, ERBB2, GNB5, RAC1, OVGP1, SIN3B, RFWD3, PTPN11, STC1, KLRK1, ARL6IP1, WDR26, HLCS, WIPI2, RPAP1, NXT1, CHST11, TERT, NPPC, CDC14C, PCDHGC3, SNX1, PPP1R3D, ADRB3, HMX2, PDGFA, SART3, NUDT17, RPS6KB1, GDF1, ATP6V1B2, GOSR1, TRMT5, BBS9, STXBP1, TNFSF4, MEN1, SMG5, TCN1, AGTR2, ANGPT1, SPTB, GFI1B, DNM2, EPHX2, NRBP2, KRT7, TIMM22, PPP3CC, ACSL3, CACNA1H, NTRK1, NRCAM, SHOC2, LYN, PIM1, SPRED3, PMM2, COL22A1, YWHAG, KIFAP3, SOD1, FGFR3, PSENEN, LBP, IRAK4, SLC30A3, WDR33, SLC22A11, SLC25A27, GBA1, RANBP6, ROCK2, STX1A, THBS4, EIF4ENIF1, EMP2, SMS, NUDT11, NEK1, FXR2, KLHL24, UBA52, LGALS3, NFRKB, PEX6, PRNP, SDF2L1, PITX1, RTF1, IRF6, GDF5, TMEM70, COG6, SRC, VAC14, EPHA8, PDE6A, LETM1, SGCA, RYR1, PAX2, PSMC4, RNF175, EOMES, BBS7, NFYA, RPL11, CBL, GSTZ1, SUCLG1, KHK, ABCD4, OR1J2, CDK5RAP3, MAFA, PSMD8, HAP1, FGB, SNCA, NDUFA1, RP1L1, PCK2, NR0B1, GAD1, TRIM44, DSCAM, BAG3, ADRA1A, ADCK1, HPRT1, PKD2, DNMT3B, HAAO, MRPL14, MDK, JMJD1C, PIGW, FANCA, NSD1, DTNA, MIF, HSPB3, MED25, STAT1, HDAC6, MMP2, RPL5, SCNN1A, GGA3, NFKBIB, ACE2, ACAT1, MAP3K7, IDH1, SMO, SIN3A, DPYSL2, TMED9, MDM2, LIF, DGCR8, JAK3, ISCU, HCN1, XRCC3, SLC19A1, PSMB8, NPAS2, MSH3, DNAJB6, GAL

Column: 12920_2022_1306_MOESM3_ESM.xlsx-GO_gene_sets_used_in_the_GSEA-Unnamed_77
Caption: Additional file 3. GO and KEGG gene sets used in the GSEA
Genes (1674): RLN2, EDN1, THBS4, SBK1, POLR3A, BCAT2, DRD5, FAM111A, STAT4, AKT1, KCNB1, L1CAM, ETS1, ANK3, DIRAS3, ATM, THUMPD2, ERBB3, APCDD1, NNT, FBXW11, CAPZA2, PEBP1, HSD17B8, BRF2, IRS1, SKI, AMIGO1, SKP2, CELSR2, NODAL, PDP2, PIK3CD, XPNPEP3, TCF4, DDX3X, ODC1, SVIL, WNT7A, KHSRP, ACSL3, CAMK2B, MUTYH, MAGEA3, ABCD1, ELAC2, MCM8, HS6ST1, DCX, GAK, AP3D1, NLGN4X, HADHB, DNAJA3, ATF3, PLOD3, NF1, OXTR, CSPP1, MAPRE1, MARVELD3, PRKG1, HSPD1, PF4V1, SSNA1, EHMT1, GSN, BCL9, SETX, AUTS2, AGRN, CYP2C19, AXIN2, PRKAG1, YWHAE, CYB5R4, KCNH2, MEGF8, APEH, SULF2, CELSR1, GPC3, PSD4, PEX14, ACTB, HSP90AB1, SMN1, GLG1, DVL3, PHIP, TMCO1, LAMA2, TDG, HTR3C, OR2V2, SIN3A, IGF2R, ST6GALNAC6, TCN2, SIRT4, PRDX2, GLT6D1, DPYD, POLG, PRKACA, TTC7A, VAMP1, KLHL24, MDM4, MTM1, HSF1, APOA1, RERE, SCO1, STYXL1, NDUFAF1, STK39, GPR37, BCR, MSX2, SHMT2, AP1S1, TMEM67, ACAD8, MLX, CYP2R1, ACLY, KRIT1, HLA-DRB1, KISS1R, FGR, STXBP4, IL27RA, EPB41, IMPG2, HCK, TIMELESS, GRIN2A, NOG, VRK3, MYOT, VPS4B, METAP1, DGAT2, CHRNG, CD3E, IGFBP1, SNX10, RGN, PSMF1, NPPA, SPTBN4, AATF, GHSR, PGM1, NEDD9, CD209, CYP17A1, ATF4, GPHRA, CHAC2, LCN12, IRAK4, ANAPC1, ANXA6, PDE1C, NPR2, GOLGA7, FBLN5, NDUFS2, FRMD4A, BRAF, SCP2, MTMR10, CHST3, DPF2, PRKAA1, LETM1, RAB18, SEC61G, TXN2, DTL, NOVA2, BAK1, FBN1, MAPRE3, KIF5A, LRRK2, TGDS, FANCE, ATP6AP1, SGCB, ABCA7, GSR, ALOX12, RDH11, IFT172, SYNE2, DOCK2, ATP1B1, DBN1, SBF2, PRKCD, ICOSLG, SYNE1, SMPDL3B, ATP2B3, ESPN, ATIC, PAPSS2, SETDB1, COG1, TGFB3, ACIN1, UQCRFS1, COL10A1, SMAD7, PPP1R15B, CLCN7, CHUK, ATP6V1G1, KL, CCDC47, GUCY2D, GNGT1, DPM1, MATR3, EPHA1, RND1, B3GAT1, TIAM2, PSAT1, GFM1, SMARCA2, MED12, RAC2, CYBB, IL10, PHKB, FGFRL1, UBE2A, UQCRC1, PTK2B, GLP1R, COQ2, APOA2, NQO2, CHMP5, GYPA, SMARCA4, LIMK1, TRIM2, RGS10, UGT2B17, OR4C13, DKK1, SLC9A6, WNT2, TBC1D23, GSK3A, ZNF207, PSMB6, PKD1, OPA1, ALAS1, ZDHHC9, SLC2A3, MYO1D, SLC7A8, CASP1, RARG, AQP2, CCR1, FSIP2, NUP93, IL2RA, DHCR7, RPLP1, DNAL1, UMPS, F11R, GNB2, ERBB4, DIAPH1, TRPV6, PANK2, PDE6D, BMP6, HOXA5, IRAK1, GAS6, NEUROG1, FFAR3, BTNL9, PDPK1, ABLIM3, SMURF1, NFU1, TNNT3, ADIPOR1, DHTKD1, CLEC7A, RTTN, TTN, PLEKHH2, PSMB4, JARID2, CREBBP, FYN, GNB3, PIGZ, MAP3K5, MKS1, CCR6, VEGFB, GALNT8, TBC1D14, FUT7, SEC24C, TIPARP, HMGCR, COG4, KRTAP26-1, PIAS1, RGMA, CDKN2B, KLK1, HLA-DPB1, PRDM5, AXIN1, APH1A, ALDH2, RFC1, DAP3, ANKH, RPL11, GRIK2, TNR, BACE1, FKBP1B, ATP1A1, GRIA3, DLAT, LRFN3, KLRC1, EBP, TUBGCP2, FGD2, SON, GLRX5, SERPINB2, SPPL2B, RFXAP, MCOLN2, GP1BA, CHMP4A, CTLA4, NUP85, SNRPN, GABPA, CAD, AKR7A3, UBQLN4, NCAPG2, RHOA, ANKRD11, KYNU, PDHB, KLRC2, PLCB4, CPT2, POLE2, LIPA, IL12RB1, NCF1, SNCA, SLC4A2, APOBEC3B, CDC42, YWHAG, FUT4, XBP1, RPS14, IL6, SND1, ERGIC1, RARA, TWIST1, PCDH9, CDC25B, GRIA2, PRX, SLC25A11, PSMC1, PRCC, MAD1L1, SEMA4C, UBC, DNM2, TRIM44, UBE2T, GADD45A, ATP1A4, PSMC6, SYNPO2, MMRN2, LAMB3, BMP7, UPP1, PTDSS1, KIR2DL4, AGER, ATXN2, ELAVL1, ZFPM1, LRRN1, OBSL1, FOXI1, PSME4, GTF2H2, CD79A, IARS2, BAZ1B, TNPO2, GDAP1, PITX2, PPARA, MYL2, AVP, F2RL1, SUMO2, HFE, MKRN3, PTPN6, KLRC4, TGFBR3, IL5, ALDOB, EPB41L1, IRS2, MITF, GATA4, CDC25A, C1GALT1C1, DDIT3, ZNF513, GATA1, HCFC2, SIRT1, MCM3AP, SCARB1, PMM2, MYOD1, STX1A, PFN2, ACTA2, HSPA1B, GNMT, TNKS, VAC14, DPM2, SRF, HDAC8, USP2, FANCM, KLKB1, PPP2R3C, BLOC1S2, UVRAG, ALX3, MTHFD1L, SBDS, SOS2, EDA, HOXD13, TLR4, STXBP1, FOS, THBS1, CD86, PLSCR3, MYD88, RHOQ, CACNA1B, CPNE5, LCK, ENG, HSPA1L, SLC25A5, TPCN1, APOBEC3G, CTTN, PFDN5, WNT16, SLC11A2, PLA2G4A, TNRC6C, PPP1R11, FDFT1, C3, ZNF502, JAK2, DCTN4, CDH15, RAD18, LRP1, PDE6G, AFF4, PPP1R8, OTOF, AARSD1, ARL3, SERBP1, GPR101, SAA1, GNPTAB, PRMT1, MS4A1, RIGI, UPF3B, PPM1D, PFN4, TFIP11, NUDT15, SYTL2, DCTN1, HDAC1, STOX1, HLA-A, ARG1, PAK1, YWHAZ, CD1D, PTPN22, G6PD, AQP1, NOL11, SIM1, CNOT1, PVR, COX10, ABHD5, WBP2, GALC, SLC1A4, DEPDC5, KCNK3, SLC4A1, EIF4B, ZBTB7B, RPS13, RNF14, ARIH1, PYCARD, NFYB, EPHB6, LCE1B, DLX4, LIPF, CCBE1, VPS33A, FBXO43, HAVCR2, CRIPT, PYCR2, PDGFRA, CYP11B2, LMNA, SNX2, IL10RA, MPL, MESP2, PSMD12, IFNG, KIF22, HTR7, SLC10A7, NLGN1, SRP19, GATA3, NTNG2, SQSTM1, MMP2, RB1, SMYD3, FLI1, KIAA0319, SLC6A8, ALOX5AP, HTR2C, CD200, EDN2, EPHB2, ATP10B, EP300, PLOD1, KLHL22, PRSS33, HSD11B1, RAP1A, MRPL43, ISL1, PKHD1, CCNA2, ARHGAP27, CCND1, F7, SP3, TBL1X, ANG, HSP90AA1, MASP1, OR5K1, TMSB4X, FAT4, NTN1, STAT5B, ESR1, TMEM9B, PTPN23, HTR1D, MUSK, TGFBR1, PLEKHM2, WNK3, FTO, ERCC2, KRT1, PRKAB2, LIPT1, C8G, CD22, HUWE1, TIFAB, XRN2, ALDH18A1, SELP, PLEKHG2, COMT, IL4, CCL7, PAX7, ABHD3, FBLN2, TRAF7, EFNA1, SIRT6, TBL2, SPRED1, PCDH19, AURKA, GLUL, VAMP2, STK4, CASP8, CYFIP1, MAPK15, WSB1, SYK, DTNA, UBE2M, VPS29, RPS19, MRPL47, NFASC, CRTC2, CHAT, TRIM8, TAC3, ZC3H12A, MCTP2, FLNA, PARK7, TNFSF18, NID1, ACTR10, RICTOR, TERF1, MARK2, PXMP2, GRIK5, SLAMF1, ITGA1, RSAD2, XRCC2, SF3B1, CALCA, ADRB2, RNF185, TRPV5, BAX, DYM, SPCS2, ABR, SIPA1L3, LLGL2, PTK6, ERBB2, LRP5, PSMC4, MORC2, RAD51C, CXCL12, NCSTN, BTC, FLT4, DHRS3, RAB11FIP5, NRP1, WRN, EXOC8, TPP1, RYR1, TRPV4, MEFV, UCP1, COLEC11, CLPB, PSMB3, CRB2, ELN, ALMS1, IL19, YTHDF3, IL18RAP, AMFR, FNTA, CRYBB2, SOX10, SRFBP1, FADD, ANAPC2, PIGA, PAX1, SH3KBP1, SPTBN1, MAT2A, PSMA6, CUL7, NKX3-1, PEX6, CHMP2B, PPARG, PGLYRP4, IFT74, CCL2, SHOX2, ARNT, IL12A, CNTNAP1, OGT, PDGFRB, MAP2K2, RNF13, NDUFS7, MGST1, FAP, NUMA1, SLC8A1, GBF1, LAMA3, NDUFV2, KCNA3, BARD1, PTPRN, SHC2, KCNJ10, UFM1, NMT1, POLH, CDC50A, PSMD13, TFEB, NDUFA13, COG7, FER, SERPINB9, PRKAG2, RPL27A, DNAI1, CCL13, POMC, CDC42BPB, PAF1, HLF, ITPR1, FCGRT, ECE1, PHYH, MYL4, RBBP8, IFIH1, RPL37A, USP49, NDN, CAPN3, DYNC2H1, PRNP, TMC8, NDE1, AHI1, HNF4A, PIK3C2A, PSMB8, IFI35, RPS23, SLC23A1, ITGB1, FECH, PDE4A, TSEN54, DAAM1, DUSP6, BCAP31, PHACTR4, INPP5E, DGCR8, MFSD8, SEMA3G, TMOD1, NAGA, GOLPH3, PPP1R13B, GMNN, FASLG, NSUN2, LMX1B, UBB, E4F1, LARP7, PFN3, NONO, COASY, AMMECR1, AFTPH, LAPTM4B, DEFA4, PIGQ, G6PC1, NEK2, PDE2A, XCR1, VCL, NEFL, NEK8, UBTF, STUB1, DYNC1H1, RAB27B, PKD2, CD9, DPH1, PURA, POLE3, KCTD7, PCDH12, CD302, NR2C1, AUP1, DTYMK, SULT1A2, PRDX5, HRAS, HLA-DQB1, CALM3, TMEM9, POLR2B, COBL, ASL, INSR, BTD, LRRC8A, LRRC8E, SMARCD2, POMT1, BGN, PSMB1, ATG12, RPS15, SPRR3, MED25, IL6R, CCNB1, NDUFS1, CRB1, IL17D, LGR5, MRPS26, TEK, TICAM2, DNAJA1, PPM1A, TSC1, PDK1, COL2A1, PCK2, UBR2, PGLYRP1, FOXP1, TYRO3, CPLX1, TRAK2, AMACR, NDUFB10, LAS1L, ABCD2, MFHAS1, AIFM1, CERKL, TAB3, TTR, HDAC10, IFNA8, SPRED2, NUP62, COX4I2, PLA2G7, CDC20, WWOX, CDH1, TNFAIP8, MMP14, GLMN, LBR, GABRA5, PKN1, AAAS, FLII, ADIPOR2, MAS1, CLCNKB, RAC1, MAX, REN, KIF2B, ADD3, ATP6V0D1, KIF5B, SREBF1, KRTAP1-3, TREM2, MAPK8IP2, TFCP2L1, COL11A2, PPP3CA, MCM7, ETV5, RBBP5, C5AR1, SPTB, ZC3H14, SUPT6H, PSMD4, SF3B4, POLR1D, B4GALT6, CEP290, SHOC2, PARS2, CYP4F11, NPTN, SLC6A12, RRM2B, COQ7, SCRN3, DPF1, IMPA1, NEUROD2, VPS18, PUM1, CRTAP, PIK3R5, GCNT1, IFT140, TSC2, DNAH8, TMOD3, GREM1, ERCC4, TTC1, DCHS1, SDHC, HIF1AN, RELN, HHEX, CLASP2, STAT3, RNF11, RAD51, TM7SF2, CD81, CD274, BSG, ADCK5, NCALD, CROCC, PPP1R15A, PAG1, AKR1C3, PROK2, KCNG1, HTR2A, NTNG1, DYNLL1, CCDC8, KCNAB2, ACP6, SCNN1G, MYO1A, CKAP5, MNDA, SPOP, WNT10A, FGF3, NDUFV1, NDRG3, COL6A3, ATP2B1, SNX5, FKRP, IFT80, RUSC2, CD84, MSH2, FCN1, BOK, TSEN34, RORA, IL18, VDAC1, SMARCB1, SMS, CBX8, TLR7, TIE1, GRIN2B, IL6ST, PPIL3, RET, HSD3B7, LGALS9, FREM2, APOBEC3A, BRF1, HMGB1, PHGDH, GHRL, CDH23, LTF, MFNG, SMAD3, VWF, TCF20, KIF7, FBXL5, CHD7, PALM, HBD, WDR7, JPH2, DNAJB1, SLC9A7, KLF1, RYR2, JAG1, RPS3, PALMD, VEGFA, TRIO, SDF2L1, SCNN1B, CTBP1, WIPF1, ARHGEF2, IQCB1, TNNI3, CDC7, SPRY4, GCH1, LAMP1, WDR4, USP54, BMPR2, KCNS2, SLC22A5, TMLHE, TYROBP, MYB, AAK1, EHHADH, BRCA1, FANCD2, PPP3R1, RB1CC1, EPB41L5, VIL1, RPS27A, TBX22, RPL13, HLA-DQA2, ATF6, PIK3R1, DSCAM, HPN, WDR26, PEX12, ECT2, IMPACT, TBK1, RPL6, CYP26B1, PTPRJ, PSMA1, ENPP1, CTSK, TCIRG1, CCS, EYA4, ZFP36, RPGR, PLCB1, PCNA, RPL10, PTAFR, TRIP13, HSPG2, MAP2K3, B2M, COPS7A, SYP, CCL3L3, ITK, PAFAH2, SLIT2, NPY2R, STX17, CCNH, NR1D1, PIGS, NDUFS4, DYNC1I2, RNPEP, NOTCH1, BCL2L2, OLFML2A, GATAD1, TMEM38B, PON2, EGR3, UBL5, RAB23, EGR2, HLA-B, CD96, ASTN2, EDARADD, FGA, KIT, ZC3H12B, SHH, DNAH5, TLR2, ARHGDIG, MCPH1, CLDN19, KCNA1, MYH3, CAPN1, GLB1, RBP2, KIF1B, BCAR3, PTPN11, CLDN4, DNAJB6, EXOSC10, CBS, CLK4, WDR1, ICAM1, SLC25A22, FBP1, FOXB1, RBBP4, SMC3, HESX1, SH3GL2, ACTG1, UBQLN1, TNF, OPN1SW, PSAP, DSP, PSMD10, SETMAR, GAMT, FABP5, IDH2, NOTCH2, OSBPL3, HDAC9, NBN, ALG9, USP7, SLC45A1, PML, RBPJ, GOLGA5, ETFDH, HSD17B4, PIK3CA, ALKBH4, MRPS14, CXCR3, CYCS, RAB11A, CLCN2, SCD, PIGN, NDUFC2, TERT, LIMS1, CACNA1A, GAL3ST3, KCNH4, GAS2L2, ZSWIM6, EIF2B4, MDM2, TBC1D4, ERCC3, DNAJB2, HMGCL, EGFR, CFLAR, WDR45, ARC, WNT11, HTRA2, DUSP3, SYVN1, CAV2, ZIC2, TTL, PEX3, FRMPD4, TFAM, LMAN1L, NEK1, HOXC13, FADS3, PROKR2, DMGDH, GABRD, GBE1, BCL11A, AIP, SAMD14, ANLN, LMO3, PARN, ZNF41, SMARCD1, CAV1, PA2G4, HLA-E, ATG9B, GAPDH, CD28, MTHFD1, PTN, PDGFB, ATAD3A, APEX1, SRC, DUSP1, SCG3, TAF1A, AKT2, LEP, PNPLA4, AIRE, IMPDH1, PDE3A, PTGIR, UTRN, USH1G, PAFAH1B2, GFM2, HBB, NANOS2, HCCS, AGTR2, SMARCAD1, NADK, SLC17A7, SCN5A, GAD1, PIGL, CRKL, WDR35, PLD3, MAFB, RECQL, ACSL4, ROCK2, SEMA7A, MRPS27, OPRM1, NLGN3, PPP2R1A, RAI14, PPRC1, PROC, RPL15, FKBP10, FBXO7, PKD2L2, CRADD, CEACAM1, SIL1, PRTN3, CAMTA1, GPS2, WT1, ACOX2, HEY2, PLA2G2E, NEIL1, PFN1, PELI1, IRF7, RECQL5, ITGBL1, RTP2, FZD3, SNAP29, CEP57, SCO2, EIF2AK3, DHODH, GNAT1, PRKDC, RASGRP1, PRKCA, PSMB7, GABRA2, ELOVL4, CCR2, HES5, TERF2, NCK1, DLL1, XRN1, USP27X, CHRNE, PEX13, IRGM, GSK3B, CEP164, KIF25, AKAP8L, DKC1, SOX13, PHB1, SLC9A2, GPR65, CHM, FGF21, AUH, CRTAM, SERPINE1, CREB3L2, SATB2, B3GAT3, PREX1, TRPT1, HMGA2, TGIF1, GBA1, RAB8B, AIF1, EIF4H, DNAI2, CYP19A1, MYO5A, DRD4, APOL1, ATP7A, ZNF335, TOR1AIP1, C4A, PSMD3, NEFH, KIF3B, TESC, MRPS16, IL1RAPL1, BIRC3, CXCR4, PRKAR1A, FOSB, ATP6V1B2, AMD1, HS2ST1, OXCT1, ODF2L, CDH2, IQSEC2, G0S2, KLF4, TAF15, MEN1, MANBA, AURKB, KPNA2, PSEN1, SGCA, FOXC1, TGFB1, POM121, RP9, ZMYND15, DAXX, IL1B, BMP2, BBS12, CALM1, SCAMP1, NUP133, SLC30A5, ANXA1, MRPL23, MID2, HSPA2, PSMD9, FRAS1, RPS7, CA4, BRCA2, MAPK1, SCN1B, GBX2, NHLRC2, SLC26A6, CDC40, HPGD, POMT2, SLC25A42, PCSK9, HERC2, UBE2D1, ERCC8, CAV3, PIK3CB, GPC1, RNF113A, NFKBIL1, MOCOS, SDHA, MX2, TWIST2, EFTUD2, TRPM2, RPL5, SWAP70, GLUD1, PPARD, ACAT1, HINT1, PARD6B, WAS, AIPL1, PSMB9, TBX6, FMO5, MST1, HDAC4, PRCP, ITGA6, SEC61A1, MYOCD, ICA1, KRT9, BTRC, DNAJC6, PRMT2, MIF, AZGP1, ATP7B, SMARCAL1, EREG, METTL3, NFE2L2, RHOT1, ABCG8, MYO1C, NPPC, CYP7A1, PGK1, TBXAS1, TMEM63A, KCNK4, LMNB2, S100A9, LRP6, PGAM2, PSMD11, TRPM4, TMCC1, PLP1, TAF10, TP53, CEP55, RELA, OR4D1, XRCC3, CAMLG, ST3GAL1, STAC2, NTRK1, MYH7, ARSB, ANXA3, MAPT, WAC, COL5A1, CLTC, GRINA, RPS15A, PARD3, ZNF655, SRGAP2, GABRA4, SERPINE2, AK2, RNF31, PRKCE, MRPL36, POLE, MID1IP1, DYRK2, CLSTN2, TRIM56, MRPS28, LGALS3, MAD2L2, GLI3, DNAH1, XPA, NAP1L3, SDHD, CFL2, VCP, GALNT2, DYRK1A, PRKAR2A, PIGT, TCF7L2, BMP5, RFPL1, BBS7, MR1, TIA1, CABIN1, DIP2B, FGF19, LAMB2, ADSL, RAB11FIP1, HSD17B7, STAR, ARF6, CYP11A1, PABPN1, ATP1A3, NSD1, YY1, LIN7C, AP3B1, PHKG2, MAB21L1, P2RX4, P2RY6, FBXO4, STX7, SLC5A5, ITPA, MRPS2, SPTLC3, FGFR3, CC2D1A, FGF13, RSPRY1, GALNT10, STAC, SNIP1, ACADM, CCL19, ZNF81, HLCS, KCNAB3, HOXB7, MAP2K1, TNRC6A, SRI, DHDDS, LOXL3, PPM1F, TOMM20, ACVR2A, DNMT3B, RPA2, LDB1, LINS1, SMURF2, HGD, SDHB, RPAIN, CIITA, SMAD4, FZD2, SSH1, PTPRA, SPINT1, GPRASP2, RAE1, C1QBP, NDUFA9, BCL2, OR4D6, TMEM108, SLC22A16, GOSR2, LSG1, ATP6V1D, EIF2AK2, EFEMP2, TRPC4, ADIPOQ, APC, ABCA2, DHCR24, PDCL3, SLC30A4, ITM2B, PRMT6, CEP192, LARS2, USP25, GABRB3, AACS, NOS1, PLA2G4C, IGF1, MECP2, PLA2G3, CDK8, FGF2, DSG1, ELOVL7, MBTPS2, PIGO, RBM15B, CFTR, YWHAB, BIRC5, NVL, BLM, EIF2AK4, SCFD1, GZMB, RPS17, FIP1L1
